Paper: PMC5680465
Source: Rummagene, which extracts columns of genes from supplementary tables. Genes are given as human symbols even where the study used another organism, and not in the table's order.

Column: bjc2017317x1.doc-0-Gene
Caption: Click here for additional data file
Genes (9): GAPDH, NQO1, NFE2L1, AKR1C3, AKR1C1, GCLC, AKR1C2, NFE2L2, GCLM
